Paper: PMC8441843 (part 1 of 2)
Gene lists read by software from the paper's tables and supplementary files (Rummagene). Names were converted to human gene symbols, whatever the organism studied; row order is not kept.

Column: main.nxml--Gene_name
Caption: median ratio (O/Y) > 1.5 or <0.67, and p value of linear correlation <0.05) (**Table 1**)  Age-associated potential drug targets with known inhibitorsDCTPP1DHCR7PTGESCASP8KIF11PADI4ACLYACOX1SF3B3UHRF1SMARCA5EIF4A1SMARCA4
Genes (13): ACLY, PADI4, SF3B3, EIF4A1, KIF11, PTGES, DHCR7, SMARCA5, DCTPP1, ACOX1, CASP8, UHRF1, SMARCA4

Column: mmc10.xlsx-age-associated_differentially-Unnamed_2
Caption: Supplemental Table S10
Genes (310): PRORP, BCAM, PADI4, RPS9, MRPL53, PHLDA3, AZU1, PTGES, INTS7, TTYH3, KHSRP, HLA-G, SLIRP, ZNF185, CCDC47, TRMT1, DNAJB5, RPS21, COIL, DDX55, GOT2, LAMA5, ITGA6, GRPEL1, PODN, SMPD4, ANKRD22, BZW2, AAMDC, ITGAX, POLDIP2, PKP3, TRABD, BCAS1, IDO1, CDK1, AGMAT, CNOT10, PDCD11, CNOT6L, RPL18, TMCO1, ARL6IP1, BUD23, ZC3H15, CUL4A, ATM, RPS13, CWF19L1, KLHL42, FASTKD4, LRRFIP2, NOP16, RPL37, HSD17B10, SRBD1, SYNGR2, TMT1B, NCLN, MRPL13, CKM, LDB3, STAG2, UTP11, CORO1C, SLC2A13, EWSR1, NUP54, CALD1, JAM2, CCDC51, NIFK, RFC3, MTPAP, HDGFL2, SF3A3, DDX49, PSEN1, MYO5B, MRPL46, ELOVL5, DDX10, CSE1L, CYP2S1, C8A, CLCA1, RBM17, PM20D2, HK2, TRAP1, MRPL43, CRIP2, GTF2E1, CCNK, C9, TNS2, SERBP1, MET, LUM, PDIA4, PKP2, AHCTF1, RRP1B, MPST, KIF11, EBNA1BP2, CENPV, CD38, LUC7L, MRPS16, EXOSC6, SUMO2, MRM3, TRIM29, RIOX2, SRP14, TOX4, PLBD1, SMARCD2, TOMM5, PTK7, NLN, SYMPK, SHBG, CLPTM1, DNAJB4, CMSS1, DCTPP1, CFDP1, UTP3, GMPS, HLA-DPB1, USP7, ITPR1, CMC4, WDR12, NDUFAF2, FILIP1, RPL35, MAB21L2, TMEM209, PLRG1, CMTM4, RAB23, RPS11, DOK3, MTFP1, WDR36, CDK5RAP1, SMARCA5, PGM5, AGA, RNF20, CNPY2, POLG, DSTN, COA7, SRSF5, GLE1, TUFM, NOL4L, CLPP, NCBP2AS2, L1CAM, COL14A1, CHGA, TOE1, SUPV3L1, SEH1L, EIF4A1, MEPCE, SFT2D3, DDX31, NOC4L, PBRM1, ACOT8, DENR, STT3A, RPS14, LAMB1, PSME3, SMARCA4, FABP3, DPH2, YARS2, CDC42BPG, NACC1, DNAJC2, METTL1, PGAM5, MIPEP, HSPA2, NUP85, CASP8, GTF2I, HNRNPA2B1, GSTA1, NCBP3, ATP2B4, UHRF1, THOC2, SNRPD1, HDHD5, DDX52, RIDA, PPAN, JMJD6, RBBP7, SMC1A, ITGA1, SACK1B, SERPINA5, UMPS, F13A1, NEXN, MRPL34, MMP7, CPD, CD74, MRPS27, TSR1, NOC3L, PRKG1, THBS4, AHNAK2, GGH, LYRM2, SEC63, PARL, DNAJB12, FERMT2, VCAN, DCN, SUPT16H, SUMO3, CCDC43, KANK2, MRPL48, MRPS31, NHP2, TKT, SF3B3, MRM1, FLNA, HYOU1, PNN, LARS1, LIMS2, NUP205, SKAP2, ACOT7, CORO2B, NOL7, NOP14, DHCR7, ERCC6L, FRMPD1, IK, MRPL37, MMP1, EFEMP1, MYO5C, ACOX1, ACLY, SPAG1, MRPL50, KNTC1, LPCAT4, MRPL16, DIMT1, ANKHD1, CFI, TMEM238, TPD52, DHX8, NOP9, SRP68, NOL11, NFYC, NOP2, TRA2B, ALDH1A1, GSS, DAP3, SAFB2, ATP1A2, PDLIM3, DTNA, SLC12A2, LYZ, NUDCD1, RBM19, BCAP31, IL4I1, NLE1, HMGA1, FTSJ3, RALY, CAVIN1, NOC2L, TCOF1, CYP51A1, LGALS2, KCNMA1, TMEM9B, LARP1, MKI67, NME2, PAXBP1, MARS2

Column: mmc6.xlsx-Up-regulated_in_tumors-Gene_names
Caption: Supplemental Table S6
Genes (640): RPP38, PAICS, EXOSC7, LRRC15, POLR2H, LYAR, ENG, CAD, LTF, LAMP2, METTL1, POLR1C, DRG1, MXRA5, CYRIB, NLN, NCF4, NCAPH, CNN2, CTSK, GRPEL1, IDO1, CDC27, SCARB1, DIMT1, PRPF4, DDX5, MUC13, IARS1, PLAUR, RPS19, TCEA1, SERPINB8, RPL37, SLC7A1, PPM1G, MCM6, SMC2, NCEH1, MYH9, TMA7, SPARC, POLR1B, PTK7, PLS3, RPS23, CYBA, NLE1, FDFT1, RCN1, PSME3, DMBT1, PTDSS1, LMO7, HAT1, NOP14, MMP8, CTSB, MIPEP, WDHD1, PTBP1, GGH, PTBP3, PABPC4, CHI3L1, MAK16, YBX1, DHCR24, SLC38A10, DDX50, DOK3, CFDP1, CYB5B, ELANE, PTRH2, RPS28, NOP9, STX3, HKDC1, HMGCS1, TMEM63A, RPL35A, MYBBP1A, EVPL, ASNS, HK3, SND1, NBEAL2, RCL1, SERPINE2, SLC7A5, BCLAF1, PTPN12, PSAT1, HSP90AB1, CSE1L, NOLC1, PML, NOP2, PLBD2, BUD31, PPA1, SH3BP4, DCAF13, RANBP2, ARFGAP1, WDFY1, WDR12, ZMYM2, SOD2, VDAC1, ICAM1, SRP9, NME1, NCAPD2, NAA50, NUP153, PLSCR1, NUCLEOLIN, SRPRB, LAD1, SLC25A32, FASN, DDX27, PPAN, MMP14, AMPD3, CYBB, TSR1, CAPRIN1, MCM5, RRP12, NNMT, SAE1, ITGA11, NQO1, AGTRAP, DPY19L1, GCA, PAM16, RNF114, FKBP4, PNO1, RPP40, RPL31, GRB7, LAMP1, KIF4A, EIF2S2, TRIM29, RRP1B, FSCN1, MNDA, CBX5, KIFC1, MYH10, MMP1, SQLE, CDV3, OSBPL8, OCIAD2, PWP2, NOL11, KPNA2, COL5A2, IGFBP7, TTYH3, MPO, FASTKD4, COL5A1, RRM1, NOP58, PADI4, DHX33, HDGF, CDK7, PSMG1, EIF4B, HSPA14, RPL32, SCD, CTNNBL1, GPRC5A, UTP20, CTHRC1, RPS9, LPCAT1, TBL3, ORC2, ITGAX, FKBP9, MED16, PLOD1, MCM4, SLC3A2, RPL35, HMGA1, FTSJ3, EEF1E1, HNRNPK, PRMT1, WDR36, OAS3, GPX8, IMPDH2, TMCO1, RRP9, SUPT16H, DNAJA1, TK1, CEMIP2, PES1, PRG3, NUDCD1, WDR3, SRM, G6PD, TOP1, P3H1, THOC3, CRTAP, GTF2F2, BRIX1, BYSL, RRS1, MSI2, DDX54, XPOT, RB1, CDK1, DHCR7, CA13, DNAJC10, PROM1, TXNDC12, PLOD2, PNP, POLD1, RAN, MORF4L1, LAMA3, TMED3, U2AF2, ARHGDIB, LAMC2, P3H3, CLIC1, RPS20, FEN1, UBA2, PGD, DDX52, DDX47, RANGAP1, SLC1A5, MCM7, ADAR, BZW1, NUDC, FHL3, ZC3H18, ANP32B, SLC15A4, MOSPD2, PRMT3, MMP2, SETX, RPS5, OGFR, LTBP2, MED17, GALNT2, MAD2L1, PSME3IP1, MCM3, TRIM16, SYNCRIP, POF1B, ELOVL5, NASP, RBM26, TYMP, FERMT1, ARPC1B, S100A11, UTP25, PLBD1, CAMP, ALDOB, RPS11, BZW2, PTMA, PRPF40A, CBFB, P3H4, LMCD1, TRAP1, WDR4, NUFIP2, POLR1E, ERO1A, PUS7, PSMG2, HELLS, RLIG1, DDX10, TIA1, INPP5D, SFRP4, NTMT1, RTF2, FHL2, RSL1D1, OGFOD1, LIMD2, TOP2A, FCN1, CEBPZ, RNMT, PAK1IP1, RCC2, GMPS, THRAP3, LUC7L3, MET, MMP9, FUT8, NAA15, TCIRG1, IQGAP3, CHD4, ANKRD22, NIP7, IPO4, UBAP2, GBP5, EIF4G1, UBE2C, INTS13, RFC5, MYO1F, PPP1R10, IKBIP, ZC3H15, SLC16A3, LAMB3, SF3B4, DTX3L, UXT, CARHSP1, LCP1, LOXL2, DNAJC2, U2SURP, C9orf78, COLGALT1, GNL3, SLC12A2, CLC, GTF2F1, NSA2, CYP2S1, DDX21, WAPL, DCTD, RBBP6, NT5C2, TRIM28, THOP1, HAPLN3, RPS24, PRIM2, HM13, P4HB, SULF1, FKBP11, IRS2, CTCF, SLC2A1, PRPF3, S100A12, GSTCD, THOC2, GTF3C4, CWC15, SPINT2, NUP54, RFTN1, DDX18, SRP14, TACC3, FNDC3B, GRWD1, ITGB2, RTKN, RPS4X, MORF4L2, EEF1G, LRRC59, RPL18, ILF3, GTPBP4, RRM2, ITGAM, MRTO4, NOC2L, ACSL4, NOL7, TIMP1, XRN2, ANLN, EFEMP1, RNF213, WDR33, WDR46, RPL23, RBM19, PUS1, SSB, DIAPH1, VCAN, CAPG, GRHL2, SAFB, SSR3, SRPRA, WDR75, MGAT5, TRMT6, GAR1, HNRNPA0, GNL2, THBS2, RPS14, LTBP1, NUP50, RBM25, RFC4, ZMYND8, PDCD11, PSME4, RETN, CDK12, DNMT1, TFRC, THEM6, BAIAP2L1, NT5DC2, KRT18, RBM8A, TRIP13, BTF3, FBLN2, DKC1, RDH10, OAS2, UTP15, GALNT4, MKI67, SNRPA, HSPH1, ARL5B, DNTTIP2, EMG1, GLRX3, PYCR2, CPSF1, NKRF, FOXA2, RECQL, POLE3, GTF2E2, URB1, SERPINB1, CBX3, POGLUT2, RPS2, NCBP2, TPM4, KIF11, SMC4, CPXM1, RANBP1, CASP2, RPL24, SLC5A1, DDX24, SMARCC1, MTHFD1L, UCHL3, KYNU, MGME1, FKBP10, LYZ, TMEM147, AZU1, CHEK2, RPL17, NCF2, NOC4L, RPL38, PARN, NAMPT, PRKDC, TAGLN2, NOC3L, POSTN, BOP1, MSMO1, LSM6, MMP7, APMAP, SNRPD2, S100A8, NSUN2, XPO5, B4GALT7, PLOD3, CTSG, UHRF1, PLPP2, S100A9, UTP3, NSDHL, RBM28, NGDN, STAT2, CCNK, WDR74, CSTF3, CEACAM5, TOMM34, DPEP1, SUMO2, SSR1, PRIM1, DR1, P4HA2, PUM3, P4HA1, SULT2B1, PFKFB3, FCER1G, PGM3, BPI, FAP, PSTPIP2, NOL6, RNASE3, POLR1F, RPS6, C1GALT1C1, ORC3, ORC5, HMGN1, ZNF706, YTHDF2, PKP3, GALNT6, FBL, XPO4, TRMT1, STAT1, RPS7, CCN2, CRISP3, NDC1, RPL5, DEK, ERCC6L, TRMT10C, TMEM214, UBAP2L, MYO1B, PYCR1, MX1, PRTN3, ALOX5, KRR1, CLPX, UTP6, UTP4, LIG1, NPM1, SORD, NHP2, SPOUT1, RRP1, RPIA, OLFM4, MLKL, FOXK1, LYN, PCNA, NAT10, GLCE, SERPINH1, PLIN2, SRFBP1, TIGAR, LSP1, COL12A1, NOB1, WDR43, FAT1, MCM2, CTSH, CERS6, EPX, IL4I1, ADNP, TXLNA, GPX7, GLUL, NOP10, NCBP1, PDCD2L, PHF6, TACSTD2, RBMX, EBNA1BP2, LARP1, FTL, HMGB3, SERPINB5, KNTC1, ATF7IP, ARID3A, ABCE1, MMP12, BRAT1, IDI1, FMNL1, SHMT2, NME2, HEATR1, IMPDH1, LCN2, SH3PXD2B, GART

Column: mmc6.xlsx-Down-regulated_in_tumors-Gene_names
Caption: Supplemental Table S6
Genes (302): PTPRS, MYADM, PRKCA, PLIN1, ANK2, CAND2, GPM6A, LIMS2, MYL6, CD34, ADD2, PACSIN3, DMPK, LPP, CD36, CFD, PDE3A, CEACAM7, SORBS2, CMA1, TPM1, FECH, DPT, CADM1, SYN1, ENO2, TMT1A, EMP2, COL6A2, VCL, UCHL1, FBN1, LUM, ADH1C, CP, AK1, SLC25A4, ASPN, L1CAM, CHGA, SYNPO2, SERPINA1, SLMAP, CALD1, TUBB2B, COL28A1, MDH1, GLIPR2, JAM2, PPP1R12C, ADH5, A1BG, ABCA8, BCHE, NAPB, ILK, CAMK2G, SGCB, DTNA, TGFB1I1, PPP1R12B, ACTA2, MAMDC2, SCN7A, HAPLN1, RBPMS, CRYAB, HSPB1, FABP1, EPHX2, GSTM2, BAG2, GFRA1, CD163L1, NEFL, SLC26A3, CADM3, EPHX1, EEF1A2, PRPH, MYH11, ITGA7, PPP1R14A, SORBS1, CLCA4, TBC1D1, MPZ, SYNM, MRGPRF, SGCE, PTBP2, CMBL, SART1, SLC4A4, AKR1B10, NFASC, ETFDH, SPEG, PRNP, PEBP1, FHL1, PYGM, MYL9, MYO1C, ITGA5, GNAI1, FABP4, CKM, LYVE1, SNCG, HYI, TAGLN3, COL6A1, SELENOW, ITGA1, HBD, CFL2, PRELP, ATP1A2, HSPB6, CAVIN3, PRKCB, MATN2, NDRG2, BCAM, PRUNE2, ABI2, PIP5K1C, CHL1, LGALS2, SYT1, ITIH5, PRKG1, CKB, PRKAR2B, KCNMB1, FLNA, DNAJB5, TPPP, STXBP1, SPON1, HPGD, LSAMP, CAVIN1, LDB3, PDE2A, AOC3, NEGR1, ARHGAP6, RRAS2, NID1, FERMT2, PRKAA2, HSD11B2, DPP6, OLFML1, ZG16, DMD, ARHGEF37, KANK2, FILIP1, LHPP, PDE4D, SYP, SH3BGRL, SOD3, HPX, INA, FABP3, TNS1, JAM3, SSPN, PARVA, UGT2A3, SGCD, CPA3, LAMB2, PLPP3, CDH19, CA2, JPH2, TNS2, SVIL, HDGFL3, RRAS, SLC26A2, PGM5, AKAP12, CAV1, PDLIM3, TF, OGN, CNN1, ITGA3, SBSPON, DES, OLFML3, MYLK, IRAG1, ACADS, TES, CALB2, RECK, NCAM2, CSPG4, HSPB8, CRMP1, NCAM1, COL14A1, MAP1B, LAMA5, GNAO1, MCAM, LMOD1, DSTN, PDE5A, CA4, DHRS11, CADM4, PRKACB, RSU1, AFM, TNXB, ADH1B, DCN, ATP2B4, CLCA1, CNRIP1, APCS, AHNAK, GC, HSPA2, SYNGR3, FOLR2, LAMC1, PTGFRN, CNTN1, EML1, MFAP5, PLP1, ARHGAP10, CRABP1, PCK1, MAOB, COL6A3, APOA4, TUBB4A, TPPP3, EPB41L3, CA1, TAGLN, AQP1, ALDH1A1, MOGAT2, NIBAN1, VAT1L, PTGS1, ITGA9, KCNMA1, ATP1A3, PFN2, HSPB7, PLAT, DCLK1, DNAJB4, PLCD1, EHD2, CAVIN2, HSPA12A, TUBB2A, SNAP25, GNG2, NRP2, TMEM35A, AHSG, GSTM3, MAOA, GAP43, CES1, CACNA2D1, CD81, CSRP1, F13A1, PLIN4, CAP2, FCGBP, CAB39L, PDLIM7, PALLD, SELENBP1, PALM, SCGN, MAB21L2, ABI3BP, SMTN, NPTN, JCHAIN, FLNC, DAG1, P2RX1, CAV2, NOS1

Column: mmc8.xlsx-in_young_group-Gene_names
Caption: Supplemental Table S8
Genes (437): ITGA1, ALDH1A1, ZNF706, SYNGR3, DDX21, VCL, LUM, AOC3, CMBL, MTHFD1L, GAP43, GPX7, CEACAM5, DMD, EMG1, FHL2, SH3BGRL, BCHE, HSPA2, TYMP, DR1, MAP2K6, NOS1, HAPLN3, PLEK2, AKR1B10, TUBB2A, FERMT2, GLIPR2, DNAJC15, B3GALT5, L1CAM, CD82, MGAT5, GSTM2, SLC12A2, PTPRS, PLBD1, PGM3, FUT8, MYLK, LDB3, DPP6, RTN2, NIBAN1, NOL8, CTSK, WDR43, LAMC2, TAGLN2, RBM19, ITGA7, CTHRC1, GALNT6, ELOVL5, PCOLCE, FABP2, HSD17B2, PDE2A, ADH1B, SGCD, CACNA2D1, CAV1, NCF2, FUCA1, P3H1, TMOD2, GSTM3, FHL1, CASP2, SLC25A4, NPTN, MXRA5, NOC3L, PALM, P4HA2, FBLN2, CA4, CHL1, CPXM1, ITIH5, RAPGEF6, CRABP1, MMP2, PRMT3, CLC, ITGA3, AQP1, LYVE1, SLC26A2, HAPLN1, CSRP1, TGFB1I1, SYNM, JAM3, CLYBL, DHRS11, UGT2A3, PRKCA, CELA3A, CRTAP, ZKSCAN1, CNTN1, GPM6A, BCAT1, INA, MMP7, SNCG, TNXB, PUM3, MRGPRF, XPO5, COL5A1, UBE2L6, FABP1, RTKN, TAGLN, CKM, AMT, AOC1, LAMB2, SERPINE2, CAVIN1, STAT1, CADM4, ACTA2, FAP, CEACAM7, DNAJC2, ABCA8, ATP1A3, JAM2, UBE2C, GNAO1, TOP2A, PPP1R12B, FMO5, ITGB5, TTYH3, KYNU, ITGA5, CAP2, PPP1R14B, MYH11, SORBS2, PTMA, TPPP, EML1, SCN7A, BRD8, CHGA, SYN1, COL12A1, P3H4, MYL6, WDR12, SOD2, RRAS2, SSR3, KCNMB1, NCAM2, CAB39L, EPB41L3, SCD, GNAI1, TUBB4A, POLE3, UHRF1, DPT, EEF1A2, VAT1L, ANKRD22, JPH2, NIP7, ZG16, HSPH1, SELENOW, DNAJB4, TACSTD2, SMTN, COXFA4L3, PTGS1, SLC7A5, RAB31, CNN2, RCN1, ITGB2, TMEM35A, SLC26A3, GRHL2, CADM1, EFEMP1, RSU1, IQGAP3, CAMK2G, EHD2, MCAM, FILIP1, GFRA1, CD81, MUC13, ARHGAP8, HSPB6, MOGAT2, DDC, DMTN, PTBP2, NSA2, MSR1, PLP1, CDH19, PRKCB, ECHDC3, FILIP1L, IGFBP7, EMP2, SSR1, TPM4, CORO2B, CA1, SERPINH1, PLOD2, MAOB, HSPB7, FKBP10, ENO2, LIMS2, C1orf116, POSTN, SNCA, PARVA, ZNF703, OLFM4, ETFDH, ITM2C, CPA3, ARHGAP6, DCN, ARHGAP44, NTMT1, SULT1B1, HSD11B2, FKBP7, PRKAA2, MMP14, ANK2, AHCYL2, TMED3, TAGLN3, CA2, NME1, DES, TPM1, MYL9, TRIP13, GCA, ATF7IP, VCAN, SLC4A4, SLC7A1, SULF1, PYGM, VSIG2, BAG2, TRIM28, FCER1G, ENG, P3H3, DNAJB5, METTL1, PDLIM3, SNAP25, LAMP1, FHL3, LRRC15, CAVIN3, DTNA, GPX8, ORC2, ATP2B4, SELENBP1, SH3BP4, HSPB1, FLNC, PAM16, LGALS4, HMGCS2, CRYAB, GBP5, RRP12, CA12, PCCB, RRM1, KCNMA1, TXNDC12, SYNPO2, NEGR1, ACADS, LTBP1, RNF113A, PLAUR, UCHL1, SPEG, PDLIM7, EPHX2, FLNA, NAPB, NXPE4, TIMP1, MAMDC2, PADI2, OLFML1, PPP1R12C, SLC1A5, SMPDL3A, OGN, ADH1C, CNN1, LDHD, ENTPD5, SYT1, GDPD3, UGDH, ACSF2, GTF2E2, RCN3, MKI67, MECP2, FMNL3, TNS1, FSCN1, ILK, HMGA1, MPZ, TBC1D1, PML, CASD1, S100A11, SPARC, DMPK, LTBP2, FAT1, CKB, HPGD, ERO1A, SLC3A2, NDRG2, GNG7, CADM3, TFB2M, ITGAX, TES, MGME1, MYH10, CAVIN2, SERPINB5, SLC25A32, FOXA2, GPRC5A, PPP1R14A, NNMT, LMOD1, CAND2, FTL, PLPP3, CFL2, NCAM1, CIAO2B, ATP1A2, PLAT, KANK2, MYO1A, PALLD, PLIN4, OCIAD2, PRUNE2, SORBS1, SLC16A3, TMEM63A, DSTN, FKBP9, CLCA4, IKBIP, JCHAIN, CAPG, LMCD1, NEFL, SYP, CDV3, SLMAP, PACSIN3, PLIN2, MAOA, CBX3, HTRA1, PPIC, CALD1, ECHDC2, DMBT1, RAP1A, OAS3, NOTCH3, P4HA1, RRAS, ITGA11, PRPH, ALDH1A3, PCK1, CES1, PPP4R3B, HK3, PLOD1, POGLUT2, PTBP3, PRKAR2B, C1GALT1C1, COL28A1, PLS3, NOC2L, CD163L1, AZU1, CEMIP2, DDX18, MAPRE3, STAT2, PGM5, SCGN, TOMM34, BASP1, CTSH, KLHDC4, LPP, ADH5, TPPP3, CDK7, LSAMP, TPM2
